Paper: PMC11353074
Gene lists read by software from the paper's tables and supplementary files (Rummagene). Names were converted to human gene symbols, whatever the organism studied; row order is not kept.

Column: cancers-16-02776.nxml-Table_2-Gene
Genes (13): ABCG1, AREG, CDH1, CDH2, DSP, FN1, NR1H2, NR1H3, SNAI1, SNAI2, SREBF1, VIM, ZEB1

Column: cancers-16-02776.nxml-Table_3-ENS; cancers-16-02776.nxml-Table_3-Gene_Name
Genes (28): AREG, BASP1, CALD1, CALU, CD59, CDH11, CDH2, COL12A1, EDIL3, FBLN5, FERMT2, GEM, GREM1, ID2, MYLK, NNMT, RGS4, SERPINE2, SFRP1, SFRP4, SGCB, SLIT2, SPARC, TGFBI, TPM4, VEGFA, VIM, WIPF1
